Paper: PMC13527933
Source: Rummagene, which extracts columns of genes from supplementary tables. Genes are given as human symbols even where the study used another organism, and not in the table's order.

Column: DataSheet1.pdf-3-GREM1
Genes (5): AMER1, ABL2, ABCB1, ASXL1, POLD1

Column: DataSheet1.pdf-3-MLH1
Genes (5): ATIC, ACTG1, POLE, ABCC1, APC

Column: DataSheet1.pdf-3-MSH2
Genes (5): ATM, AR, PTEN, ACVR1B, ABCC2

Column: DataSheet1.pdf-3-MSH3
Genes (5): ARAF, ATR, SMAD4, ACVR2A, ABCC3

Column: DataSheet1.pdf-3-MSH6
Genes (5): STK11, AKT1, ATRX, ARFRP1, ABCC4

Column: DataSheet1.pdf-3-MUTYH
Genes (5): AKT2, ARID1A, TP53, AURKA, ABCC6

Column: DataSheet1.pdf-4-BCL2L1
Genes (8): CDK9, BLK, CCND2, CHD3, CD74, CDK1, CARD11, BRIP1

Column: DataSheet1.pdf-4-BCL2L2
Genes (8): CDK12, CCND3, CD79A, CASP7, CDKN1A, BLM, BTG1, CHD4

Column: DataSheet1.pdf-4-BCL6
Genes (8): CASP8, BTK, CCNE1, CHEK1, CDKN1B, CD79B, BMPR1A, CDK2

Column: DataSheet1.pdf-4-BCOR
Genes (8): CBFB, EMSY, CDKN2A, CDA, CD19, CHEK2, CDK4, BRAF

Column: DataSheet1.pdf-4-BCORL1
Genes (8): CDKN2B, BRCA1, CDC25C, CIC, LYRM9, CDK5, CD22, CBL

Column: DataSheet1.pdf-4-BCR
Genes (8): CNTNAP1, CDC42, BRCA2, CDKN2C, CD274, CBR1, CDK6, C8orf34

Column: DataSheet1.pdf-4-BIRC5
Genes (8): CEBPA, CNTNAP2, CBR3, CDC73, BRD3, CDK7, CD33, CAMK2G

Column: DataSheet1.pdf-4-BLCAP
Genes (8): CHD2, CDK8, CCND1, CD52, CAMKK2, CDH1, COL22A1, BRD4

Column: DataSheet1.pdf-5-CTCF
Genes (8): FANCD2, CYLD, DDR2, CYP2C8, ETV6, ERCC2, E2F1, EPHA5

Column: DataSheet1.pdf-5-CTLA4
Genes (8): ERCC4, EGF, EPHA7, DHFR, EWSR1, CYP19A1, FANCE, CYP2C9

Column: DataSheet1.pdf-5-CTNNA1
Genes (8): CYP2D6, ERG, DICER1, EXT1, EGFR, FANCF, EPHB1, CYP1A1

Column: DataSheet1.pdf-5-CTNNB1
Genes (8): DIRAS3, CYP2E1, FANCG, CYP1A2, EML4, EXT2, EPHX1, ERRFI1

Column: DataSheet1.pdf-5-CUL3
Genes (7): DNMT3A, FANCL, CYP1B1, EZH2, CYP3A4, ENOSF1, ERBB2

Column: DataSheet1.pdf-5-CXCL10
Genes (8): EP300, FAS, DOT1L, CYP2A6, TENT5C, CYP3A5, ERBB3, ETV1

Column: DataSheet1.pdf-5-CXCL8
Genes (8): FANCA, CYP4B1, ETV4, DPYD, FAT1, CYP2B6, EPCAM, ERBB4

Column: DataSheet1.pdf-5-CXCR4
Genes (8): DAXX, ERCC1, FBXW7, ETV5, DYNC2H1, EPHA3, CYP2C19, FANCC

Column: DataSheet1.pdf-6-FGFR1
Genes (7): GGH, FLT4, INHBA, HGF, GOPC, FUBP1, GSTP1

Column: DataSheet1.pdf-6-FGFR2
Genes (6): FOLR3, INPP4B, H3-3A, GID4, FYN, ADGRA2

Column: DataSheet1.pdf-6-FGFR3
Genes (8): HDAC1, IRF2, HNF1A, GABRA6, FOXA1, GLI1, IGF2, GRB2

Column: DataSheet1.pdf-6-FGFR4
Genes (8): IRF4, GRIN2A, HRAS, HDAC2, FOXA2, GATA1, IGF2R, GLI2

Column: DataSheet1.pdf-6-FH
Genes (8): FOXL2, GNA11, GRM3, IKBKB, IRS2, HSD3B1, HDAC3, GATA2

Column: DataSheet1.pdf-6-FLCN
Genes (7): GSK3B, GATA3, IKBKE, GNA13, HDAC4, FOXO1, ITK

Column: DataSheet1.pdf-6-FLT1
Genes (8): HDAC6, GNAQ, JAK1, GATA4, IDH1, FOXP1, IKZF1, GSTA1

Column: DataSheet1.pdf-6-FLT3
Genes (8): GNAS, GATA6, FRS2, HDAC8, GSTM3, JAK2, IL7R, IDH2

Column: DataSheet1.pdf-7-KEL
Genes (8): NRAS, MLH1, MTHFR, MYD88, MCL1, KRAS, MAP2K2, NFE2L2

Column: DataSheet1.pdf-7-KIAA0427
Genes (8): MAP2K4, NRG1, LMO1, MDM2, MYO1B, MMP12, NFKBIA, MTOR

Column: DataSheet1.pdf-7-KIT
Genes (8): NKX2-1, MTR, NAT1, MDM4, NSD1, MMP14, LRP1B, MAP3K1

Column: DataSheet1.pdf-7-KLHL6
Genes (8): MUTYH, LRRK2, MAP4K1, NOTCH1, MMP9, NTRK1, MED12, NAT2

Column: DataSheet1.pdf-7-KMT2A_ML_L
Genes (8): NBN, NOTCH2, MEF2B, MAPK1, MPL, NTRK2, LYN, MYB

Column: DataSheet1.pdf-7-KMT2B
Genes (8): LZTR1, NOTCH3, MEN1, NTRK3, MYC, MRE11, MAPK14, NCOR1

Column: DataSheet1.pdf-7-KMT2C_MLL3
Genes (8): MAPK8, MAGI2, NF1, MET, MSH2, NUP93, MYCL, NOTCH4

Column: DataSheet1.pdf-7-KMT2D_MLL2
Genes (7): MSH6, NF2, OPRM1, MITF, NPM1, MYCN, MAPK9

Column: DataSheet1.pdf-8-PAX5
Genes (6): PTCH1, PIK3C2B, RICTOR, RASSF1, RAD50, PPP2R1A

Column: DataSheet1.pdf-8-PBRM1
Genes (8): PTCH2, RAD51, PLCG2, PIK3CA, RASSF8, PPP2R5B, RUNX1T1, RNF43

Column: DataSheet1.pdf-8-PDCD1
Genes (8): PLK1, RAD51C, PTEN, RB1, PIK3CB, RUNX2, PRDM1, ROCK1

Column: DataSheet1.pdf-8-PDCD1LG2
Genes (8): PTK2, PMS1, RAD51D, ROS1, RBM10, PIK3CG, PREX2, SATB2

Column: DataSheet1.pdf-8-PDGFRA
Genes (8): RAF1, RPS6KA1, PTPN11, REL, SDHA, PRKAR1A, PIK3R1, PMS2

Column: DataSheet1.pdf-8-PDGFRB
Genes (8): RPS6KB1, QKI, RET, RANBP2, PRKCI, PIK3R2, SDHB, POLD1

Column: DataSheet1.pdf-8-PDK1
Genes (7): POLE, RARA, SDHC, RAC1, RPTOR, RHEB, PRKDC

Column: DataSheet1.pdf-8-PEG3
Genes (7): RHOA, RRM1, PPARG, SDHD, RAC2, PRSS8, RARB

Column: DataSheet1.pdf-9-SLCO1B3
Genes (7): TWIST1, SOX17, VHL, TCF7L2, STAT3, TPMT, SMARCD1

Column: DataSheet1.pdf-9-SLIT2
Genes (7): TEK, TNFAIP3, TSC1, SOX2, SMO, STAT4, WEE1

Column: DataSheet1.pdf-9-SMAD2
Genes (8): SNAI1, TNFRSF11A, CCN6, SOX9, TERT, U2AF1, TSC2, STK11

Column: DataSheet1.pdf-9-SMAD3
Genes (8): SNAI2, TSHR, STK4, SPEN, TET2, WNT1, UGT1A1, TNFRSF14

Column: DataSheet1.pdf-9-SMAD4
Genes (8): TGFBR1, SPOP, UGT1A9, TNFSF11, SUFU, TUBA1A, SNCAIP, WNT5A

Column: DataSheet1.pdf-9-SMARCA1
Genes (8): SYK, UMPS, SOCS1, TGFBR2, WNT6, SPTA1, TOP1, TUBB

Column: DataSheet1.pdf-9-SMARCA4
Genes (8): WT1, TLR4, TAF1, VEGFA, SRC, SOD2, TUBD1, TOP2A

Column: DataSheet1.pdf-9-SMARCB1
Genes (8): VEGFB, TBX3, TUBE1, XIAP, STAG2, TMPRSS2, TP53, SOX10

Column: DataSheet1.pdf-10-BUB1
Genes (6): PHOX2B, SPINK1, EWSR1, ALK, PPARG, ERCC5

Column: DataSheet1.pdf-10-BUB1B
Genes (6): FANCB, TMEM127, PRF1, BCR, RAF1, FGFR1

Column: DataSheet1.pdf-10-BUB3
Genes (6): PRSS1, FANCI, RET, WRN, FGFR3, BRAF

Column: DataSheet1.pdf-10-CDKN1C
Genes (6): BRD4, XPA, RECQL4, ROS1, JAK2, FANCM

Column: DataSheet1.pdf-10-CEP57
Genes (5): TMPRSS2, GPC3, ETV1, KMT2A, RHBDF2
